Gene lists read by software from the paper's tables and supplementary files (Rummagene). Names were converted to human gene symbols, whatever the organism studied; row order is not kept.

Genes (13): ALDH1B1, ARHGAP15, CHRM1, CIAO2A, EDN2, FASTKD2, FTCD, NUMBL, PROX1, RBMXL2, SLC38A3, TRAP1, TTC9B
Column: 12885_2022_Article_10389.nxml--Gene
Caption: Table **3**  Top 10 hypermethylated and hypomethylated regions between choline deficient HCC and choline supplemented HCCTTC9BLCROL1LOC108167622TRAP1RBMXL2SLC38A3CHRM1EDN2PROX1OLFR843NUMBL–ALDH1B1FTCDFASTKD2FAM96AGM4791ARHGAP15

Paper: PMC9727966
